Paper: PMC6591221
Source: Rummagene, which extracts columns of genes from supplementary tables. Genes are given as human symbols even where the study used another organism, and not in the table's order.

Column: 41598_2019_Article_45571.nxml--Gene
Caption: In vivo: tumours formed from normoxic cells, hypoxic cells and hypoxic cells after CDK**1**  List of primer names and sequences for qPCRGAPDHHPRT1UBCKLF4MYCNROBO2ADAMTS1GLUT1ITGαVITGβ5MMP9VCAMVCANVEGF
Genes (11): KLF4, ROBO2, GAPDH, UBC, VCAN, SLC2A1, VEGFA, ADAMTS1, HPRT1, MMP9, MYCN
